Paper: PMC9876761
Source: Rummagene, which extracts columns of genes from supplementary tables. Genes are given as human symbols even where the study used another organism, and not in the table's order.

Column: GHFBB-15-311-s1.xlsx-Sheet1-Supplementary_material_1_Differentially_expressed_genes_identified_in_GBC
Caption: Supplementary material 1
Genes (347): AARS1, ABHD14B, ACACB, ADAM20, ADGRB3, ADGRG2, ADGRL3, ADRA1D, ADRM1, AHRR, AKAP12, AKAP6, ANGPT1, ANGPTL1, ANGPTL7, ANKRD29, ANKS1B, APC2, APLN, APOC1, APOD, APOH, APOLD1, ARF4, ASF1B, ASPA, AVPR1A, BCHE, BCL2, BOC, BRI3, C16orf89, C1QTNF4, C2CD4A, C7, CA4, CAB39L, CABIN1, CACHD1, CADM2, CALR, CASQ2, CAVIN2, CCL11, CCNF, CCR2, CD1C, CD276, CD300LG, CDC6, CDK1, CEMIP, CFD, CHI3L1, CHLSN, CHODL, CHPF, CHPF2, CHRDL1, CKAP4, CLDN23, CLIC3, CLPTM1L, CMTM4, CNPY2, CNTN1, CNTN3, COASY, COX17, COX6B1, CPE, CPED1, CTHRC1, CTSA, CTSZ, CXCL5, CYB561, CYYR1, DAAM2, DCAF4, DCLK1, DDOST, DES, DPT, DSC2, DUOXA1, DUSP23, EBF3, EBP, EFNA3, EFR3A, EIF4EBP1, EMC10, EMCN, ENPP3, EPPK1, EPRS1, F10, F12, FAXDC2, FBLN5, FDPS, FGF10, FGF2, FGF7, FLRT1, FNDC1, FOS, FOXD3, FOXF1, FREM1, FRRS1L, FZD4, GALK1, GALNT1, GBP3, GFOD1, GFRA2, GFRA3, GHR, GLP2R, GLYATL2, GOLT1A, GPC5, GPRIN1, GPX3, GRB7, GREM2, GSTM5, HAVCR2, HEMGN, HLF, HMBS, HMGB3, HOXB7, HSD17B6, HSD17B8, HSPA1B, IGF2BP3, IL16, IL17RB, IL33R, IPCEF1, IQGAP3, IRAK1, ITPA, IZUMO4, JAM2, JSRP1, JTB, JUP, KIF26B, KIF5C, KL, KLHDC1, KLK8, KRT14, KRT6A, KRTCAP2, LCN10, LCN6, LMO7, LMOD1, LOXL2, LRP1B, LRRC59, LRRTM1, LTK, LVRN, LYVE1, MAB21L1, MAMDC2, MANF, MAPDA, MAPK13, MATN3, MEOX2, MFAP2, MGAM, MIF, MMP11, MMP12, MMP14, MMRN1, MPZ, MRPL14, MRPL17, MRPL24, MRPL58, MSS51, MT1A, MT1M, MTURN, MYCT1, MYDGF, MYEOV, NAGS, NAP1L2, NAP1L5, NAV3, NAXE, NCAM1, NEGR1, NEXN, NFIX, NGFR, NIPSNAP3B, NKAIN2, NLGN1, NPR1, NPY5R, NRN1, NTN3, NTNG1, OCM2, OGN, OLFML3, OMD, OSTC, OVCH1, P3H4, PALMD, PAMR1, PCDH18, PCDH9, PCLAF, PCP4L1, PCSK2, PDZRN3, PDZRN4, PGAP6, PGM5, PID1, PIF1, PKHD1L1, PKNOX2, PLEK2, PLK1, PLN, PLPP3, PMP2, PMP22, PNPLA3, PPIB, PRDX4, PRICKLE2, PRIMA1, PSAT1, PSENEN, PSIP1, PTGDS, RABAC1, RABEPK, RADIL, RECK, REEP4, RERGL, RHOJ, RHOV, RIMS1, RNF150, RPN1, RPN2, RSPO1, S100A11, S100B, SAC3D1, SALL4, SAPCD2, SCAMP3, SDF2, SDF2L1, SEC11C, SEC61A1, SEC61G, SESN1, SFRP1, SH3D19, SH3GL2, SHC3, SHE, SLC38A12, SLFN11, SLIT3, SMIM12, SMOC2, SMYD2, SOX2, SPCS1, SQLE, SRM, SRMS, STUM, SULF2, SYCP2L, SYNGR2, SYNPO2, TF, TIMP4, TIPARP, TLCD1, TLL1, TMED2, TMED3, TMED9, TMEM132A, TMEM132C, TMEM147, TMEM208, TMEM214, TMEM258, TMEM51, TMEM71, TMEM88, TNS1, TNS4, TNXB, TOMM40, TOP2A, TPM3, TRAM1, TREM2, TRHDE, TRIB3, TSPYL2, TTYH3, UAP1, UBAP1L, UBE2M, UBE2QL1, UBE2T, UBQLN4, UCK2, UQCC2, UROS, UST, VIP, VPS37C, VWC2, XXYLT1, YIF1A, ZBTB16, ZNF385B, ZNF385D, ZNF408, ZNF536, ZNF683

Column: GHFBB-15-311-s1.xlsx-Sheet2-Supplementary_material_2_PPI_interaction_network
Caption: Supplementary material 1
Genes (197): ABHD14B, ACACB, ADGRL3, ADRA1D, ADRM1, AKAP12, ANGPT1, ANGPTL7, ANKRD29, ANKS1B, APC2, APLN, APOC1, APOD, APOLD1, ARF4, ASF1B, BCL2, BOC, C7, CABIN1, CADM2, CALR, CCL11, CCNF, CD1C, CD276, CD300LG, CDK1, CHI3L1, CHPF, CHRDL1, CKAP4, CLIC3, CMTM4, CNTN1, CNTN3, COASY, COX17, CPE, CTSA, CXCL5, DAAM2, DCAF4, DDOST, DES, DPT, DSC2, DUSP23, EBP, EFNA3, EIF4EBP1, EMC10, EMCN, ENPP3, EPPK1, F10, F12, FAXDC2, FBLN5, FDPS, FGF10, FGF2, FGF7, FOS, FOXD3, FRRS1L, FZD4, GALK1, GFRA2, GLMP, GPC5, GPX3, GRB7, HMBS, HSD17B6, HSD17B8, IL16, IL17RB, IQGAP3, IRAK1, ITPA, JUP, KIF26B, KL, KRT6A, KRTCAP2, LCN10, LMO7, LMOD1, LOXL2, LRP1B, LRRTM1, MAB21L1, MAMDC2, MANF, MAPDA, MATN3, MFAP2, MGAM, MMP12, MMP14, MMRN1, MPZ, MRPL14, MRPL17, MRPL24, MRPL58, MT1A, MT1M, MYCT1, MYDGF, NAP1L2, NCAM1, NEGR1, NFIX, NLGN1, NPR1, NPY5R, NRN1, NTNG1, OLFML3, OMD, OSTC, OVCH1, PAMR1, PCDH9, PCLAF, PDZRN3, PDZRN4, PGM5, PIF1, PKHD1L1, PLK1, PLN, PLPP3, PMP22, PPIB, PRDX4, PRIMA1, PSAT1, PSENEN, PTGDS, RABEPK, RECK, RHOJ, RIMS1, RNF150, RPN1, RSPO1, S100B, SAC3D1, SCAMP3, SEC11C, SEC61A1, SEC61G, SESN1, SH3GL2, SHC3, SLFN11, SLIT3, SMYD2, SOX2, SPCS1, SRM, STUM, SULF2, SYNPO2, TF, TIMP4, TIPARP, TMED2, TMED3, TMED9, TMEM208, TMEM214, TMEM258, TMEM51, TMEM88, TOMM40, TOP2A, TPM3, TRAM1, TREM2, TSPYL2, UBAP1L, UBE2T, UBQLN4, UQCC2, UROS, UST, VARS1, VIP, VWC2, YIF1A, ZBTB16, ZNF408

Column: GHFBB-15-311-s1.xlsx-Sheet2-Unnamed_2
Caption: Supplementary material 1
Genes (204): AARS1, ACACB, ADGRB3, AHRR, AKAP12, AKAP6, ANGPTL1, APLN, APOD, APOH, ARF4, ASF1B, AVPR1A, BCHE, BCL2, BRI3, C7, CACHD1, CADM2, CALR, CASQ2, CAVIN2, CCL11, CCNF, CCR2, CD1C, CD276, CDC6, CDK1, CFD, CHI3L1, CHPF, CHPF2, CHRDL1, CKAP4, CNPY2, CNTN1, CNTN3, COX17, COX6B1, CTSZ, CXCL5, CYYR1, DCLK1, DDOST, DES, DSC2, EBP, EFNA3, EIF4EBP1, EMCN, ENPP3, F12, FAXDC2, FBLN5, FDPS, FGF10, FGF2, FGF7, FLRT1, FNDC1, FOS, GALNT1, GBP3, GFRA2, GFRA3, GLP2R, GPRIN1, GRB7, GREM2, GSTM5, HAVCR2, HMBS, HMGB3, HOXB7, HSD17B8, HSPA1B, IL16, IL17RB, IL33R, IQGAP3, ITPA, JTB, JUP, KIF26B, KLHDC1, KRT14, KRTCAP2, LCN6, LMOD1, LRP1B, LRRC59, LRRTM1, LTK, LYVE1, MANF, MAPK13, MATN3, MFAP2, MGAM, MIF, MMP11, MMP14, MPZ, MRPL17, MRPL24, MRPL58, MSS51, MT1M, MYCT1, MYDGF, NAGS, NAP1L2, NAP1L5, NAXE, NEGR1, NEXN, NGFR, NKAIN2, NPR1, NTN3, NTNG1, OGN, OMD, OSTC, P3H4, PALMD, PCDH9, PCLAF, PCSK2, PDZRN3, PGM5, PIF1, PLK1, PLN, PLPP3, PMP2, PNPLA3, PPIB, PRDX4, PRICKLE2, RABAC1, RECK, REEP4, RHOJ, RHOV, RPN1, RPN2, RSPO1, S100A11, S100B, SALL4, SCAMP3, SDF2, SDF2L1, SEC11C, SEC61A1, SEC61G, SFRP1, SH3D19, SH3GL2, SHC3, SLFN11, SLIT3, SMOC2, SOX2, SQLE, SRM, SULF2, SYNGR2, SYNPO2, TF, TIMP4, TLL1, TMED2, TMED3, TMED9, TMEM132A, TMEM147, TMEM208, TMEM214, TMEM258, TNS1, TNS4, TOMM40, TPM3, TRAM1, TREM2, TRIB3, TSPYL2, TTYH3, UAP1, UBE2M, UBE2T, UBQLN4, UCK2, UROS, VARS1, VIP, VPS37C, VWC2, XXYLT1, ZBTB16, ZNF408

Column: GHFBB-15-311-s1.xlsx-Sheet5-Unnamed_3
Caption: Supplementary material 1
Genes (43): ADGRG2, ANGPTL1, APOC1, ASPA, BOC, BRI3, CLIC3, COX17, CPED1, CTSA, DPT, DUOXA1, EFR3A, FNDC1, GLMP, HEMGN, HSD17B6, HSD17B8, IL33R, KIF5C, KRT14, LRRTM1, MRPL14, MT1M, NAXE, NCAM1, NLGN1, NRN1, NTNG1, OSTC, PALMD, PDZRN3, PMP2, PRIMA1, RADIL, RNF150, S100B, SAC3D1, SALL4, SDF2, SH3GL2, TF, UAP1

Column: GHFBB-15-311.nxml--Upregulated
Caption: of 349 nodes and 566 edges with a confidence score of more than 0.4 (**Figure 3A**)  A DEG-DEmiRNA-DElncRNA interactions table showing regulatory DEmiRNAs in GBC which are associated with DEGs identified in GBC, and DElncRNAs associated with these DEmiRNAsASPAhsa-miR-629-3pBRI3C1orf85COX17CPED1EFR3AGPR64HSD17B8IL1RL1KIF5Chsa-miR-376a-3pKRT14LRRTM1MRPL14MT1MNCAM1hsa-miR-375NRN1NTNG1PALMDPDZRN3PMP2RADILhsa-miR-766-3pRNF150hsa-miR-148b-3pS100BSALL4SDF2SH3GL2UAP1
Genes (20): CEMIP, ELF4, GSTP1, HSD17B6, ITPR3, KIF26B, MANF, MICOS10-NBL1, MMP11, MPZL1, OSBPL3, OSTC, PFKP, PKM, PSAT1, PYCR1, SDF2L1, TMEM258, TRIM59, UAP1

Column: GHFBB-15-311.nxml--Downregulated
Genes (19): ANGPTL7, APC2, C1RL, CADM2, CHRDL1, CLEC4M, CYP2B6, GNMT, IPCEF1, MGAM, MT1A, MTMR14, PEBP1, PLIN5, RTL4, S100B, SCP2, SHC3, TMEM132C

Column: GHFBB-15-311.nxml--DEGs
Genes (27): ADGRG2, ASPA, BRI3, COX17, CPED1, EFR3A, GLMP, HSD17B8, IL33R, KIF5C, KRT14, LRRTM1, MRPL14, MT1M, NCAM1, NRN1, NTNG1, PALMD, PDZRN3, PMP2, RADIL, RNF150, S100B, SALL4, SDF2, SH3GL2, UAP1
